Paper: PMC13539592
Gene lists read by software from the paper's tables and supplementary files (Rummagene). Names were converted to human gene symbols, whatever the organism studied; row order is not kept.

Column: CCHTS-29-7-1220_SD1.pdf-14-Gene_Symbol
Genes (12): ABCB1 CXCL8 CYP1A1 HLA-DRB1 IFNG IL10 IL23R IL6 MPO NOD2 TLR4 TNF

Column: CCHTS-29-7-1220_SD1.pdf-15-TGFB1
Genes (37): AKT1 ATG16L1 BTNL2 CRP CTLA4 FAS FOXP3 GAST HLA-B IL10RA IL10RB IL13 IL17A IL1RN IL2 IL22 IL37 IL4 IL5 INAVA IRF5 IRGM LTF MEFV MLH1 MST1 MUC2 NFKB1 NOS2 PTGS2 SLC11A1 SLC22A5 STAT3 SYK TLR2 TNFSF15 TP53

Column: CCHTS-29-7-1220_SD1.pdf-16-ELANE
Genes (36): ALB BRAF CARD9 CD4 CDH1 CHEK2 CYP2C19 FMNL2 HRH2 HSPA4 ICAM1 IL18 IL1A LACC1 MMP1 MSH2 MYO9B NLRP3 PLA2G4A PPARG PRTN3 PTGS1 PTPN22 REL RELA S100A8 SLC22A4 SMAD4 SMAD7 SST STAT4 STAT6 TNFAIP3 TNFRSF1A TPMT ZFP90

Column: CCHTS-29-7-1220_SD1.pdf-17-GPR35
Genes (32): APC ATP4A CAT CCR3 CD8A CDKN2A CLDN2 EGF F2 FASLG FCGR2A FGF2 GATA3 HLA-DQA1 HLA-DQB1 IL12B IL1R1 IL21 IL2RA JAK2 MMP9 MSH6 NFE2L2 NOD1 PRKCQ PSTPIP1 REG4 S100A12 SMAD3 ST6GALNAC1 UCN VDR

Column: CCHTS-29-7-1220_SD1.pdf-18-CD40LG
Genes (33): ATP12A C4A CCL2 CD14 CHGA CSF2 CSF3 CYBC1 DEFB4A DUOX2 EGFR F3 F5 HLA-DRA IFNGR1 IL12A IL23A ITGAM KRAS LTA MET MMP3 MTHFR MUC12 PALB2 PIK3CA S100A9 SOCS1 STAT1 TCF4 TFF2 TLR5 VEGFA

Column: CCHTS-29-7-1220_SD1.pdf-19-MIR142
Genes (34): ADA2 BAX CARD8 CBS CCL11 CCND1 CCR1 CCR6 CDKN1A CTSG ERAP1 HGF HLA-A HLA-C IL17F INS MICA MIF MVK NCF4 ODC1 PDCD1 PDGFB PTPN2 RIPK1 RNASE3 SERPINC1 SLC26A3 TFF1 TFF3 TIMP1 TNFRSF1B TYK2 XIAP

Column: CCHTS-29-7-1220_SD1.pdf-20-CIITA
Genes (36): ACE APOH CASP1 CCK CXCL1 CXCL10 ERBB2 FGF7 FGFR2 GRP HP IL7R ITGB2 KLRC4 KRT7 LCN2 MADCAM1 MICB MMP2 MUC5AC NFATC1 NKX2-3 PEPD PLG PTEN PTPRC RNF186 SCT SELE SERPINE1 SOD1 SPP1 TAC1 TP63 VCAM1 WAS

Column: CCHTS-29-7-1220_SD1.pdf-21-HMOX1
Genes (29): BCL2 BPI CCR5 CD80 CDKN1B CDX2 CLDN18 CLDN4 CP CYP3A4 DLG5 FGFR3 GSTP1 HNF4A IL19 LGALS3 MBL2 MUC1 OTUD3 POLD1 PTGER4 RAC1 RET RIPK2 SOCS3 TLR9 TUG1 UBAC2 XDH

Column: CCHTS-29-7-1220_SD1.pdf-22-MEG3
Genes (30): BACH2 CARMIL2 CCL20 CD79A CYP2D6 DEFA5 EPX FCGR3A FCGR3B FUT2 GCG GHRL GSDMB GSTM1 IGF1 IGF2 IL11 IL15 IL33 JAK1 LAMB1 LRBA NAT2 NGF NTRK1 PTPN11 PUS10 TGFA VIP VWF

Column: CCHTS-29-7-1220_SD1.pdf-23-ATM
Genes (33): ADA ALOX5 CD36 CD40 CD55 CXCL5 CXCR2 CYLD DLD ELF4 EP300 EPCAM F2RL1 FERMT1 FGF10 GSR HIF1A HRAS IL1RAPL2 IL26 ITGA4 ITGAL KRT20 MLN NCF1 NR1I2 PLA2G2E RHOA RTEL1 RUNX3 SEMA4D SLC37A4 SOD2

Column: CCHTS-29-7-1220_SD1.pdf-24-CYP2C9
Genes (31): AGER B2M BSN CALCA CARD11 CCL5 CD86 CDH3 CHI3L1 COL7A1 CXCL2 DEFB1 F13A1 HPS1 HSPD1 IL6R ITGAX MASP2 MMP7 NFKBIA NLRP1 PLA2G2A POMC PRKCD SELP SLC9A3 TAP2 TBX21 TERT TNFRSF6B ZAP70

Column: CCHTS-29-7-1220_SD1.pdf-25-CD274
Genes (32): AP3B1 AQP8 BGLAP BRCA2 BRINP3 CASP10 CCL3 CD28 CDKAL1 CSF1 ECM1 FCGR2B GPT HMGB1 HPS4 IFIH1 IL27 IRF1 IRF8 KIT LEP LGALS1 MKI67 MUC6 MUTYH NR1H4 NR3C1 PLAU PYY SERPINA1 TLR8 TOR1A

Column: CCHTS-29-7-1220_SD1.pdf-26-TCN2
Genes (26): ACSM3 C4B CCNY CCT5 CDKN2B CXCR1 EDN1 ETS1 GNAS GSTT1 HLA-DMA HLA-DRB5 IFNA2 IFNAR2-IL10RB KIF21B MAP2K1 MGMT MMP8 MUC3A NOS3 SELL SH2D1A TEK TNIP1 TREX1 TTC7A

Column: CCHTS-29-7-1220_SD1.pdf-27-ELP1
Genes (28): ARPC2 BIRC5 CASP3 CD44 CTNNA1 CXCL12 CYBA ESR1 FN1 HLA-E HLA-G IFNA1 IL1R2 IL36R INPP5D LAMC2 MMP13 MUC19 MYC NLRP6 ORMDL3 PDGFRB PLCG2 POLA1 PSMB9 SRC TLR7 ZPBP2

Column: CCHTS-29-7-1220_SD1.pdf-28-POLE
Genes (28): ABCG2 AHR BCL10 CASP8 CREBBP DST GOT1 ICOS IL12RB2 IL2RG IL3 ITGAE NLRC4 NOTCH1 NRAS OCLN PIGR PIK3CG PIK3R1 PMS2 PON1 RORC STAT5B STXBP2 TACR1 THBD TJP1 TNFRSF14

Column: CCHTS-29-7-1220_SD1.pdf-29-MYD88
Genes (29): AIRE BCL2L1 BLTP1 BMP6 BRCA1 CD59 CFB CYP3A5 DAB2 DNASE1 DPYD EBI3 EPO GZMB HLA-DPB1 HSPA1B HSPA1L IDO1 IGF1R KNG1 MAPK1 MTR NPM1 PDGFRA PSMB8 PTGER2 SLC44A4 TET2 XRCC1

Column: CCHTS-29-7-1220_SD1.pdf-30-PCNA
Genes (30): BANK1 CCN2 CLEC7A CXCL9 CXCR3 ERAP2 FNDC4 HAVCR2 HBEGF ICAM3 IKZF1 IL17REL INSL6 ITGB4 JAZF1 JUN LGR5 MAPK14 MCL1 MST1R MT-CO1 NAT1 NQO1 PRF1 RASGRP1 SLC6A4 TF TNFRSF25 UNC13D WRN

Column: CCHTS-29-7-1220_SD1.pdf-31-CFTR
Genes (33): ADIPOQ AURKA BLK CAMP CARD6 CCHCR1 CCL24 CCL7 CDC42 CFLAR CRHR2 FBXW7 ICOSLG IL17RA KRT18 KRT8 MMP10 MTHFD1 NFKBIL1 NOTCH4 PECAM1 PRDM1 PTCH1 SATB2 SBNO2 SMAD2 TAP1 TAPBP TGFBR2 TIMP2 TLR3 TNFSF4 VIM

Column: CCHTS-29-7-1220_SD1.pdf-32-Gene_symbol
Genes (37): AHR AKT1 CAT CCL2 CD40LG CHEK2 CRP CXCL8 CYP1A1 DUOX2 EGF EGFR FASLG ICAM1 IFNG IL10 IL1A IL4 IL6 MET MMP1 MMP9 MPO NFE2L2 NLRP3 NOS2 PLA2G4A PPARG PTGS1 PTGS2 RELA STAT1 STAT3 TGFB1 TNF TP53 VEGFA

Column: CCHTS-29-7-1220_SD1.pdf-33-MMP3
Genes (38): ALOX5 BAX BCL2 CCND1 CD36 CDKN1A CLDN4 CXCL10 CXCL2 CYP3A4 ERBB2 F3 GSR GSTM1 GSTP1 HIF1A HMOX1 IGF2 IL23A IRF1 MMP2 MMP7 NCF1 NFATC1 NFKBIA NR1I2 ODC1 PLAU PRKCD PTEN SELE SERPINE1 SOD1 SPP1 TIMP1 VCAM1 XDH XIAP

Column: CCHTS-29-7-1220_SD1.pdf-34-NOS3
Genes (20): ABCG2 BIRC5 CASP3 CASP8 EDN1 ESR1 FN1 IL3 JUN MAPK1 MAPK14 MCL1 MMP13 MMP8 MYC PCNA PIK3CG PON1 SLC6A4 THBD
